Paper: PMC10713105
Gene lists read by software from the paper's tables and supplementary files (Rummagene). Names were converted to human gene symbols, whatever the organism studied; row order is not kept.

Column: medi-102-e36576.nxml--Target
Caption: of a degree, betweenness centrality and closeness centrality is taken as screening, and the **2**  The core targets of ginsenoside for HF treatment and the topological parametersEGFRAKT1ERBB2STAT3TNFESR1MTORHRASMMP9PIK3CAPTGS2MMP2KDRPIK3R1PTPN11JAK2KITIFNGPPARGMETIGF1RFGFR1
Genes (22): AKT1, EGFR, ERBB2, ESR1, FGFR1, HRAS, IFNG, IGF1R, JAK2, KDR, KIT, MET, MMP2, MMP9, MTOR, PIK3CA, PIK3R1, PPARG, PTGS2, PTPN11, STAT3, TNF
